Paper: PMC12105266
Gene lists read by software from the paper's tables and supplementary files (Rummagene). Names were converted to human gene symbols, whatever the organism studied; row order is not kept.

Column: 13020_2025_1102_MOESM1_ESM.pdf-0-Supplementary_Table_S1_Primer_Sequences_for_PCR_Genes
Genes (7): IL13, MGLL, FAAH, CNR2, IL31, IL4, IL4R
